Paper: PMC6525558
Gene lists read by software from the paper's tables and supplementary files (Rummagene). Names were converted to human gene symbols, whatever the organism studied; row order is not kept.

Column: SCT3-8-568.nxml--KLF_proteins
Caption: through cell‐intrinsic (NANOG, OCT4, SOX2, and KLFs) and ‐extrinsic factors (leukemia inhibitory factor, LIF) **1**  Roles of KLF in stem cell self‐renewalKLF1KLF2HumanZebrafishKLF4Hematopoietic cells 4KLF5KLF17
Genes (5): KLF5, KLF1, KLF4, KLF17, KLF2
